Paper: PMC12017979
Source: Rummagene, which extracts columns of genes from supplementary tables. Genes are given as human symbols even where the study used another organism, and not in the table's order.

Column: mmc3.xlsx-LUAD-Unnamed_3
Genes (22): KLF10, NIPBL, EMSY, PRDM1, ZNF768, ZFP36, ERF, KLF9, GATAD1, TF, NELFE, NCAPG2, MLLT1, NFIL3, SOX9, ELK1, ETV1, EPAS1, POLR2B, FOSB, HSF1, RFX5

Column: mmc4.xlsx-Sheet1-Unnamed_2
Genes (26): MYC, NFIL3, MED25, HSF1, EPAS1, RUVBL2, FOSL2, YAP1, SMAD3, PBX3, BHLHE40, TF, NIPBL, U2AF2, BACH1, ETV1, SP1, ETS1, PRDM1, JUND, HDAC2, BRD3, NELFE, ZFP36, HMGB2, HOXA7

Column: mmc5.xlsx-cardiovascular_disease-Unnamed_1
Genes (36): SNAPC1, TF, KMT2A, WDHD1, MED1, NIPBL, NBN, PTPN11, TEAD4, RCOR1, CHD4, SRSF3, NCAPG2, ATF3, JUNB, KDM5B, STAT2, TCF7L2, ETS1, KLF4, ZNF711, CHD1, SMARCA5, NR2C2, AR, HOXB5, NCAPG, JUND, PHF8, HMGB2, DR1, RFX5, KLF9, NEUROD1, SPDEF, KLF10

Column: mmc5.xlsx-cardiovascular_disease-Unnamed_2
Genes (128): TBC1D4, TP53, HLA-F, TNFRSF1A, CREB3L1, BMP4, SDC1, NFE2L2, CDH5, PPP1CB, NDUFAB1, NCF2, RAF1, CDC42, HSPA1A, GSTM3, PIK3R1, CYBA, LDLR, TPM4, FAS, HLA-C, SELE, PPP1CC, PRKCD, HSPD1, TICAM1, EDN1, AKT1, HSP90B1, KDR, EIF2AK3, HSP90AA1, CYP2J2, ATF6, GSTA4, PIK3CD, IKBKE, UQCRH, UQCRC2, SDC4, RELA, TBK1, CACNA1D, HSPA5, IL1A, HSPA8, IL1R2, ADCY1, NFKBIA, PPP1R12A, GSK3B, ABCG1, JUN, TXN, HLA-B, NDUFA1, CAV1, MAP2K3, TANK, BMPR1A, HMOX1, CACNG4, LYN, NFKB1, PIK3CB, KRAS, AGT, ARHGEF2, ICAM1, TGFB1, ITPR3, SQSTM1, CALML4, PPARG, KLF2, FOS, HSP90AB1, UQCR10, GSTA1, CASP7, CXCL8, ITGB5, CYP1A1, MAPK9, PDGFA, SUMO4, SUMO3, NDUFB11, XBP1, TPM1, CTSL, TAB2, STAT3, HLA-A, CASP9, DDIT3, GPC1, SDC2, DUSP1, MMP2, CALML5, CALML3, MMP9, HLA-E, ABCA1, CHUK, MGST2, CXCL3, GSTO1, COX6B1, NQO1, PRKCA, RHOA, KEAP1, CXCL1, CCL2, BMPR2, MAP2K6, MAP3K5, HLA-DMA, TNFRSF10B, CXCL2, VEGFA, ATF4, TLR2, CXADR, MGST3

Column: mmc5.xlsx-diabetes-TF
Genes (7): SMARCA5, KLF7, KDM5B, CSNK2A1, MED1, KLF9, ZHX2

Column: mmc5.xlsx-diabetes-Regulated_gene
Genes (36): PKM, CDK4, HRAS, NFKBIA, ATP1B1, TBC1D4, ITPR3, SMAD2, HKDC1, RAF1, CCND1, FLOT2, EIF4EBP1, PRKAG1, PIK3R3, MKNK2, PRKCZ, KRAS, PPP1CC, CRK, AGT, CDC42, PPP1CA, PRKCA, AKT1, IRS2, NFKB1, CACNA1D, PRKAR2B, MAP2K2, HK1, ADCY1, PRKCD, SOCS3, PLCB4, PLCB3

Column: mmc5.xlsx-neurodegenerative_disease-TF
Genes (24): NIPBL, NCAPG, ZNF711, FOXM1, ELK1, RCOR1, SREBF1, PHF8, DCP1A, HDAC1, SMARCA5, KMT2A, JUNB, NR2C2, SRSF3, SNAPC1, KDM5B, ATF3, KLF10, PAF1, ZNF592, ZBTB33, BRD4, E2F4

Column: mmc5.xlsx-neurodegenerative_disease-Regulated_gene
Genes (141): MAP1LC3B, PSMB1, TNFRSF1A, NDUFS7, PSMB4, SEH1L, CLTC, COX6B1, PSMA7, KRAS, UQCR11, HDAC2, PSMD3, PLCG1, COX5A, RAE1, PSMA3, NDUFA3, NDUFA1, NUP88, NFKB1, TBP, VCP, HNRNPA2B1, NDUFV1, PSMA6, PSMB3, PSMB5, NDUFB3, TUBA4A, PPP3CA, PSMA4, TBK1, NDUFAB1, MAP3K5, GNAS, COX6A1, PSMD14, APH1A, NDUFB1, DVL2, CSF1, ACTB, SLC25A6, COX7B, CACNA1D, NDUFS2, ITPR3, COX7A2, COX8A, NRBF2, NUP85, NUP62, PSMD13, PSMD11, PFN1, NUP43, NDUFV2, HSPA8, PSMD2, TUBA1A, UQCRFS1, NDUFS6, FUS, SRSF3, DCTN3, RAF1, MAP2K3, DDIT3, NUP188, ATG2B, NUP54, TUBB4B, CCS, DAXX, CYBA, IDE, CASP7, CALML5, NDUFS8, PSMC5, POLR2I, NXT1, CHRM3, SDHB, VAPB, KIF5B, PSMB6, TP53, HNRNPA1, AKT1, MAP2K6, UQCRQ, PSMC1, PSMC2, TUBB3, PSMC4, CYC1, NDUFB11, VDAC2, EIF2AK3, UQCRH, NUP37, TUBB, NDUFB7, UCHL1, HSD17B10, PSMD8, SRSF7, POLR2L, NDUFA9, XBP1, SQSTM1, MAP2K2, SDHC, DCTN5, UQCR10, TUBB1, NUP133, UQCRC2, WIPI1, PPP3CC, PSMD4, PSMB7, AP2S1, POLR2H, ATG101, UQCRC1, NDUFC1, KLC2, ATF4, NCBP1, PSMD6, DNAL4, PRKCD, PSMD12, STIP1, SEC13, SLC39A5, PSMB2, APOE

Column: mmc5.xlsx-inflammatory_disease-TF
Genes (25): TCF7L2, RAD51, SMAD3, KLF9, NCAPG, EGR1, RARA, KDM5B, RFX5, PHF8, REST, SMARCA5, CHD1, NR3C1, MEN1, NIPBL, RCOR1, PTPN11, KLF10, NRF1, ZHX2, TEAD4, AR, BHLHE40, JUND

Column: mmc5.xlsx-inflammatory_disease-Regulated_gene
Genes (121): SERPINA5, VAMP8, GBP1, TRAF4, PIK3R1, FGA, HLA-B, TAP1, INPPL1, BIRC3, IRF9, NCK1, CD79B, GABARAPL2, EGR2, FOXO3, NFKB2, FOS, SNAP23, CD81, IL4R, CASP8, MAPK6, IFNGR1, CCL13, NFKBIB, SHC1, KRAS, JUND, PIK3R3, CYBA, TXNIP, PPP2R2A, RAP1B, IKBKE, TRPV2, BIRC2, CBLB, PLCG2, HSPA6, GNAI1, PRKCA, NFKBIE, HRAS, PIK3CB, CD19, CD8A, GBP2, GNG7, HLA-G, PTGS2, PRKCD, TAB2, FGG, CCL8, PTPN11, MUC5AC, CCL17, CEBPB, PSME1, NFKB1, CXCL3, MUC5B, NFKBIA, TNFAIP3, PPP2R5A, CCR7, PPP1CB, PLK3, RIPK1, PPP3CA, RELB, HLA-A, MAP2K1, MMP9, CXCL6, HLA-C, CXCL8, CCL4, RAF1, NFATC1, PTK2, TNF, FGB, C3, ACTN4, BCL3, IRF1, DLG1, MAPK7, IRF7, ITK, ITPR3, GSK3B, CD79A, SERPINE2, PAK2, CXCL2, JUN, FOSL1, ACTN1, CCL2, CD72, HLA-DMA, HLA-E, IL17B, CFI, GNAI2, ADCY1, HLA-F, CRKL, HSP90AA1, CD3D, IL6R, RFX5, MICB, RELA, FOSB, CALML4, FAS, CCL20

Column: mmc5.xlsx-cancer-TF
Genes (28): CHD1, NCAPG2, CHD4, ELK1, PHF8, RCOR1, E2F4, NIPBL, AUTS2, DCP1A, NBN, NCAPG, SUZ12, BHLHE40, NFE2L2, KLF10, SETX, KLF4, MEN1, ATF3, ETS1, SMARCA5, KDM5B, STAT2, RFX5, KMT2A, MAZ, ZHX2

Column: mmc5.xlsx-cancer-Regulated_gene
Genes (141): CD44, MDM2, GSTM3, LAMC2, CREB1, EGR2, EP300, SMARCC1, REL, NFKBIE, RHOA, JUP, PRKCD, UQCRH, CSNK1A1, BMI1, SIRT1, ATF1, ADCY1, CRK, SERPINB5, TP53, ATP6V0D1, ELANE, PDGFA, ITGA3, TGFBR2, CASP9, MCL1, HLA-A, KRAS, CCNE2, RBL1, EIF4B, GADD45B, GNAI2, CDC25B, SNW1, BATF, HLA-B, TRAF1, MAPKAPK2, CHEK1, CCND1, HLA-C, KAT2B, BIRC3, BIRC2, CACNA1D, USP7, TP63, FOS, MARCKS, SOX4, FGFR3, SMAD3, HMGA2, CCNT2, BRCA1, MYC, ERBB3, DICER1, ATF4, NFKB1, HLA-E, CDKN1B, PTGS2, PER2, PKM, DDIT3, NR4A3, HLA-F, NDUFA1, UBR4, RBL2, ITGB5, GRB2, SMARCA4, CDC20, RALA, LAMA5, RPS6KB1, BAK1, HDAC5, KIF23, ERBB2, GADD45A, DUSP6, CREBBP, HMOX1, RALGDS, TBPL1, SPINT1, BAX, MAP2K1, EFNA4, GTF2B, CXCL8, JUN, TICAM1, NFKBIB, IGF1, TBP, CYBA, CDK1, GTF2H1, VEGFA, MET, TRAF4, NFKBIA, HDAC2, DDX3X, NFKB2, RAF1, ITPR3, TPM1, PPP1R12A, SHC1, PRCC, CDK2, DDIT4, GSK3B, CCNE1, CCNA2, ATF2, FLNB, ZEB2, IKBKG, CDKN1A, PMAIP1, DDB2, EZH2, CDC25A, CSF1R, GTF2E1, PPP1CC, HES1, EGFR, TXNRD1, IRF9, CRKL

Column: mmc6.xlsx-genistein-Unnamed_1
Genes (6): RCOR1, SMARCA5, KLF4, KDM5B, TF, ATF3

Column: mmc6.xlsx-genistein-Unnamed_2
Genes (59): NR1H3, MARCKSL1, CD8A, PRKAG1, ITGB5, PPP1R12A, RAB11A, PKM, HK1, KRAS, NFKB1, CDKN1A, UQCRH, RAF1, PSMB3, TRA2A, ATP1B1, FLNB, SDHA, TBC1D4, TRAF4, EIF4B, FLOT2, MAP2K5, CD8B, PPP1CC, FOXO1, CCL13, EP300, NDUFA3, ADCY1, NDUFA9, CACNA1D, NFKBIA, TAB2, NDUFA7, COX8A, CYBA, ARPC4, TUBB, ARPC3, CDC42, MAP2K3, ADIPOR2, GADD45B, NDUFA1, PRKAR2B, BAX, IGF1R, ITPR3, CD19, MDM2, PRKCD, GNAI2, LIMK2, CD22, GSK3A, GNG7, GSTM3

Column: mmc6.xlsx-homoharringtonine-TF
Genes (17): CHD1, RCOR1, NIPBL, TBP, KLF10, RFX5, ELK1, DPF2, TCF7L2, MEN1, REST, WDHD1, DPF1, GREB1, NCAPG, BHLHE40, HBP1

Column: mmc6.xlsx-homoharringtonine-Regulated_gene
Genes (59): IRF1, CCL20, TBK1, JUN, NFKBIE, CXCL2, PTGS2, EGR1, GBP1, EGR2, SOS2, ICAM1, RIPK1, HBEGF, CSF1, CCL2, RPS25, MAP2K3, NFKBIB, CXCL3, TXNIP, RCHY1, GBP2, C1S, GADD45A, RELB, EP300, TNFAIP3, RPS27L, NFKB2, CDKN1A, CDKN1B, BCL3, IL11, CFD, NFKBIA, SLC38A5, IKBKE, TICAM1, C1R, ZFP36, BIRC3, HES1, CXCL8, FAS, DDB2, MMP13, FOS, RPS8, CTSK, NFKB1, SNW1, BIRC2, FOSL1, ATF2, IL6ST, FOSB, GADD45B, CREB1
